Paper: PMC9528698 (part 23 of 51)
Source: Rummagene, which extracts columns of genes from supplementary tables. Genes are given as human symbols even where the study used another organism, and not in the table's order.

Column: NIHMS1835045-supplement-Supp_table_55.xlsx-control_RBM20-Gene
Genes (346): ABLIM1, ABRA, ACO2, ACOT11, ACTA1, ACTB, ACTC1, ACTG1, ACTN2, ADAMTS8, ADCY5, ADH1B, ADPRHL1, ADRA1A, ADRB1, AGBL5, AKAP6, ALPK2, ALPK3, ANK1, ANKRD1, ANKRD2, ARHGAP23, ASAH1, ASB10, ASB11, ASB15, ASB18, ASB2, ATP1B3, ATP2A2, ATP5MJ, B4GALNT3, BCAR1, BCL11A, BCO2, BSG, BTN3A2, BZW2, C10orf71, C14orf180, C3, CACNA1C, CACNA2D3, CACNB2, CADPS, CAMK2B, CASQ2, CAV2, CCBE1, CCDC141, CCL2, CCSER1, CD36, CDC42EP3, CDH13, CDIN1, CHRM2, CILP, CITED4, CKM, CKMT2, CLCF1, CLGN, CLIC5, CMYA5, CNTN6, COL5A3, COQ10A, CORIN, COX5A, COX5B, COX7C, CPVL, CSDC2, CSRP3, CTNNA3, CYP2J2, CYP4Z1, DAPK3, DES, DGLUCY, DMD, DNAAF3, DOCK3, DPF3, DPY19L2, DSP, DYSF, ENO1, ENTREP1, ERBB4, ESRRA, ESRRG, EXOG, EYA1, EYA4, FABP3, FADS2, FAM110B, FBN2, FBXO40, FEM1A, FGF12, FGF7, FHIT, FHL2, FHOD3, FILIP1, FLNC, FSD2, FYB2, G0S2, GALNT17, GAS2, GATA4, GBX1, GCNT2, GJA1, GOT1, GPD1L, GPI, GPR22, GPX3, GRAMD1B, GREB1L, GRIP2, GRPEL2, GRXCR2, GXYLT2, HACD1, HDAC9, HECW2, HEYL, HMOX2, HOMER1, HOOK2, HRC, HSPB3, HSPB7, ICA1, IFRD2, IGDCC4, INPP4B, IRX4, ITGA7, JPH2, KAZN, KCNQ1, KIFC3, KLHL31, LDB3, LMO3, LMO7, LMOD2, LMOD3, LRP4, LRRC2, LRRC39, LRRC49, LRRFIP2, LRRTM3, MAGI1, MASP1, MAST4, MDH1, MGST1, MITF, MLIP, MLPH, MPC1, MPP3, MRAS, MSRB3, MT-ATP6, MT-CO1, MT-ND2, MT-ND4, MTUS2, MYBPC3, MYH13, MYH6, MYH7, MYH7B, MYL3, MYL6, MYLK3, MYO18B, MYOCD, MYOM1, MYOM2, MYOM3, MYOZ2, MYPN, NAV1, NCEH1, NDRG4, NEBL, NEK10, NEXN, NHSL1, NMRK2, NPAS2, NPPC, NR4A3, NRAP, OAF, OBSCN, PACRG, PAIP2B, PALLD, PARM1, PCDH7, PCP4, PDE3A, PDE7A, PDGFRB, PDLIM5, PERM1, PHACTR1, PIP5K1B, PKP2, PLAG1, PLCL1, PLCL2, PLCXD3, PLEKHA6, PLIN4, PLIN5, PLN, PLP1, PLPP3, PLPP7, POLR2F, POLR2M, POPDC2, PPARGC1A, PPARGC1B, PPM1L, PPP1R12B, PPP1R13B, PPP1R13L, PPP1R14C, PPP1R1C, PPP1R3C, PPP1R42, PRICKLE1, PRKAA2, PROX1, PXDNL, RAMP1, RASGRP3, RBFOX1, RBM20, RBM24, RCAN2, RCSD1, REEP1, RGS6, RIC3, RIPOR3, RNF207, RPL3L, RPLP0, RPLP2, RYR2, S1PR3, SBSPON, SCN5A, SELENOW, SGCD, SGCG, SH3RF2, SHMT2, SLA2, SLC12A7, SLC15A3, SLC1A3, SLC25A4, SLC27A6, SLC2A12, SLC2A4, SLC38A1, SLC4A3, SLC5A1, SLC7A14, SLC7A6, SLC8A1, SLCO5A1, SMYD1, SPP1, SPTB, SRL, ST3GAL1, STK33, STUM, STXBP6, SVIL, SYNDIG1, SYNJ2, SYT2, TACC2, TBX20, TBX5, TECRL, TENM2, TESC, THRB, THSD4, TMEFF2, TMEM178B, TMEM38A, TMEM38B, TNC, TNFRSF12A, TNIK, TNNC1, TNNI3, TNNT1, TNNT2, TOGARAM2, TPM1, TPM2, TRAPPC3, TRDN, TRIM54, TRIM55, TRIM63, TSPEAR, TTN, TXLNB, UGT2B4, UQCC5, UQCRB, UQCRC1, USP2, USP28, VCP, VSIG4, VWA1, VWC2, XIRP1, XIRP2, ZBTB43, ZFPM2, ZNF385B

Column: NIHMS1835045-supplement-Supp_table_55.xlsx-control_TTN-Gene
Genes (353): ABRA, ACADVL, ACSS2, ACTB, ACTG1, ACTN2, ADAMTS4, ADAMTS8, ADCY5, ADH1B, ADPRHL1, ADRA1A, AGPAT2, AKAP6, ALG3, ALPK2, ANGPTL4, ANKRD1, ANKRD2, ANTKMT, APOD, ARF5, ASAH1, ASB2, ATP1B1, ATP1B3, ATP2A2, ATP5MC1, ATP5MG, AZGP1, B2M, BCO2, BEST3, BHLHE40, BSG, BTG1, BZW2, C11orf96, C1R, C3, C7, CACNA1C, CACNA2D3, CACNB2, CAMK2D, CASZ1, CAVIN3, CBR1, CCBE1, CCDC141, CCDC9B, CCL2, CCN1, CCSER1, CCT6A, CD14, CD36, CDC42EP4, CDIN1, CFAP20DC, CFD, CHRM2, CKMT2, CLCF1, CLGN, CLIC5, CLU, CMYA5, CORIN, CORO6, CPNE5, CPVL, CRIP2, CRYAB, CST3, CTNNA3, CTXND1, CYGB, DDX39A, DDX4, DGLUCY, DMD, DOCK3, DPF3, DPY19L2, DUSP1, DYSF, EID1, EIF4A1, ELANE, EMCN, ENO1, ERGIC3, ESRRG, EYA1, FABP3, FABP5, FADS2, FAIM2, FBLIM1, FBN2, FBXO40, FGF12, FGF7, FHL2, FHOD3, FILIP1, FN3K, FRRS1, FSD2, FSHR, FTH1, FTL, FYB2, G0S2, GADD45B, GALNT17, GAS2, GATA4, GCNT2, GEM, GOT1, GPAT3, GPX3, GRAMD1B, GRIP2, GRXCR2, H3-3B, HACD1, HADHA, HES1, HEY2, HMGA1, HMGN3, HOMER1, HOOK2, HRC, HSPA1A, HSPB1, HSPB7, ID3, IDI1, IER5L, IFITM3, IFRD2, IGF2BP2, IRX4, ITGA7, JUNB, JUP, KAZN, KCNIP2, KCNQ1, KIFC3, KLHL31, LAPTM4B, LDB3, LGALS1, LITAF, LMOD2, LMTK1, LRP4, LRRC2, LRRC39, LRRFIP1, LRRTM3, MAGI1, MAP3K20, MAST4, MCRS1, MEIS2, MGST1, MID1IP1, MITF, MKRN3, MLIP, MPP3, MRAS, MT-ND2, MTCH1, MTUS2, MYBPC3, MYH14, MYH6, MYH7, MYH7B, MYL12A, MYL3, MYL6, MYL7, MYL9, MYLK3, MYOCD, MYOM1, MYOM2, MYOZ2, MYPN, NAT9, NCKAP5, NDRG4, NEBL, NEK10, NEXN, NKX2-5, NPPC, NR2F2, NR4A1, NR4A3, NRAP, PACRG, PAIP2B, PATJ, PCDH7, PDE1A, PDE3A, PDE4D, PDLIM4, PDLIM5, PEX5L, PFKM, PFN1, PGCKA1, PHACTR1, PIM1, PIP5K1B, PKP2, PLA2G2A, PLCXD3, PLEKHA4, PLN, PLP1, PLPP7, POLR2I, POPDC2, POR, PPARGC1B, PPP1R12B, PPP1R13L, PPP1R16A, PPP1R1C, PPP1R3C, PSD3, PSMC4, PTGIR, PTMA, PTP4A3, PTX3, PXDNL, PZP, RARRES1, RARRES2, RASGRP3, RBFOX1, RBM20, RBP1, RCAN1, RCSD1, RD3L, RGS6, RHOD, RHOT2, RIC3, RIPOR3, RNF207, RPL10A, RPL13A, RPL18, RPL27A, RPL35, RPL3L, RPL41, RPL7, RPLP0, RPLP2, RPS14, RPS23, RRAD, RYR2, S100A4, S100A6, SACK1A, SAT1, SCN1A, SCN5A, SELENOK, SELENOW, SEMA3B, SGCD, SH3GL2, SH3KBP1, SH3RF2, SLC12A7, SLC1A2, SLC33A2, SLC41A1, SLC4A3, SLC7A6, SLC8A1, SLC9C1, SLCO5A1, SMYD1, SOCS3, SPCS2, SPDYE1, SPDYE2, SPHKAP, SPP1, SRL, STARD7, STXBP6, SYNJ2, TACC2, TBX20, TECRL, TENM2, TESC, THBS2, THSD4, TM4SF1, TMED9, TMEFF2, TMEM38B, TMSB10, TNC, TNFAIP6, TNFRSF11B, TNFRSF12A, TNFRSF1A, TNNT1, TNNT2, TOGARAM2, TPM2, TRDN, TRIB1, TRIM55, TSC22D4, TSPEAR, TTN, TUBB, UFD1, UGT2B4, UQCC3, UQCRB, URM1, USP2, USP39, VCP, VIM, VWA1, WNK2, XBP1, XIRP2, ZBTB43

Column: NIHMS1835045-supplement-Supp_table_58_3.xlsx-control_LMNA-Gene
Genes (21): ADAMTS4, BMX, C7, CCL2, CILP, CTNND2, CTSC, CYP4Z1, INHBA, KCNQ1, MT-ATP6, MT-CYB, NPPC, PLA2G2A, SERPINE1, SLC15A3, SLC1A2, SPP1, THBS2, TNC, VEGFD

Column: NIHMS1835045-supplement-Supp_table_58_3.xlsx-control_PKP2-Gene
Genes (75): ACTA1, ACTN1, ADAMTS4, ADAMTSL2, ADH1B, BGN, BHLHE40, BMX, CCL2, CTHRC1, CTSC, EDNRB, EIF5B, ENG, ERI2, FADS2, FAM110B, FGF7, FN1, GDAP1L1, GFPT1, GNA14, GPC6, HAS2, HES1, ID2, IGFBP4, KAZN, KCNQ1, LDHA, LDLR, LOXL3, LSAMP, MARCKSL1, MEOX1, MRC2, MT-ATP6, MT-CO2, MT-CO3, MT-CYB, MT-ND1, MT-ND3, MT-ND4, NGF, OPCML, OSMR, PDE10A, PDGFRB, PDLIM7, PGCKA1, PGP, PIK3C2B, PLA2G2A, PLAC9, PRICKLE1, PTGIR, RGS3, RNF152, SEC61A1, SLIT3, SPON1, SPP1, ST3GAL4, ST6GALNAC2, STEAP4, TBX18, TBX20, THBS2, TNC, TNFAIP6, TNFRSF12A, TNFRSF19, TPBG, TYR, VCAN

Column: NIHMS1835045-supplement-Supp_table_58_3.xlsx-control_PVneg-Gene
Genes (26): ACTB, CCL2, CCN1, CD9, CRYAB, EDNRB, EYS, FGF12, GPX3, HES1, IFITM3, KAZN, LGALS1, LGI4, MT-ND1, MYBPC3, NAMPT, PLA2G2A, RPL7, RYR2, S100A6, SAT1, SERPINE1, SPP1, SRA1, VDAC2

Column: NIHMS1835045-supplement-Supp_table_58_3.xlsx-control_RBM20-Gene
Genes (34): ACTA1, ADAM19, ADH1B, C3, CCL2, CNTN6, FADS2, GXYLT2, KAZN, LDLR, LMO3, MCAM, MT-ATP6, MT-CO1, MT-CO2, MT-CO3, MT-CYB, MT-ND1, MT-ND3, MT-ND4, MYH7, NPPC, PDGFRB, PLAT, PLN, RIPOR3, SHISA9, SPP1, ST6GALNAC2, STUM, TECRL, TMEM38A, TNC, VWA1

Column: NIHMS1835045-supplement-Supp_table_58_3.xlsx-control_TTN-Gene
Genes (70): ACTB, ADAMTS4, APOD, APOE, ARHGAP15, AZGP1, B2M, C3, CAVIN3, CCL2, CFD, CLU, CNTN1, COX7A2, CRYAB, CTSC, DLEU7, EDNRB, EID1, FTL, GPX3, GRIK1, H3-3B, HES1, HMGA2, IFITM3, IGFBP4, KAZN, KCNIP4, LDB3, LGALS1, LGI4, LRP4, LRRC59, LSAMP, MATN2, MKRN3, MT-CO1, MT-CO3, MT-CYB, MT-ND2, MT-ND4, MT-ND5, NDRG2, NPPC, NRN1, OPCML, PDE10A, PEPD, PLA2G2A, PLP1, PTMA, RIPOR3, RPL13A, RPL7, RPLP2, S100A4, S100A6, S100B, SEMA3B, SERPINE1, SHC4, SLC1A2, SOX10, SPCS1, SPP1, TMEM176B, TNC, TSPAN15, VIM

Column: NIHMS1835045-supplement-Supp_table_8.xlsx-control_LMNA-Gene
Genes (886): A2M, ABCA6, ABCA7, ABCB5, ABCB9, ABCG1, ABHD14B, ACMSD, ACOXL, ACSBG2, ACTB, ACTG1, ADAM11, ADAM12, ADAMTS15, ADAMTS20, ADAMTS7, ADCY1, ADCY3, ADGRE5, ADGRL1, ADH1B, ADIRF, ADORA2B, ADRB1, ADRB2, AFAP1, AGBL2, AK9, AKAP9, AKR1A1, AKR1C1, ALG1L2, ALG3, ANAPC15, ANKRD55, ANO3, ANXA1, ANXA13, APBB1, APOBEC2, APOD, APOE, AQP4, AQP7, ARF5, ARF6, ARHGAP22, ARHGEF40, ARID3A, ARK2C, ARRB2, ART1, ASAP3, ASB10, ASB14, ATAD3A, ATP23, ATP2C2, ATP5IF1, ATP5MC1, ATP5ME, ATP5MK, ATP6V0A4, ATP6V1C2, AXL, B3GALT2, B3GAT2, B4GALNT2, B4GALNT3, B4GALT6, BANK1, BASP1, BCAM, BCKDK, BCL11A, BCL3, BHLHE40, BICDL1, BLVRB, BMP7, BRIP1, BRIX1, BSG, C11orf96, C14orf119, C14orf180, C17orf78, C1R, C1RL, C1S, C1orf146, C1orf174, C2orf68, C3, C5orf15, C8orf34, CA14, CA5A, CACNA1A, CACNB2, CADPS2, CALN1, CATSPERD, CBR3, CBY3, CCBE1, CCDC106, CCDC170, CCDC179, CCDC190, CCDC28B, CCDC3, CCDC38, CCDC85A, CCDC9B, CCL2, CCND3, CCR9, CD34, CD58, CD9, CDCA2, CDH18, CDH22, CDH26, CDH3, CDH4, CDK15, CDK2AP2, CDON, CDPF1, CEACAM19, CELF4, CELF5, CEP85L, CERCAM, CES2, CFAP418, CFAP47, CFAP92, CFD, CFTR, CHDH, CHEK2, CHL1, CHRNA7, CIAO2B, CIT, CITED2, CKM, CLCF1, CLEC2D, CLIC1, CLMB, CLMN, CLMP, CLNK, CNGA1, CNN2, CNPPD1, CNPY4, CNTD1, CNTN2, CNTN6, CNTNAP2, CNTNAP3, CNTNAP5, COCH, COL13A1, COL15A1, COL24A1, COL26A1, COL5A3, COL6A2, COL6A3, COMTD1, CORIN, CORO6, COX17, COX7A1, COXFA4L2, CPHXL, CPNE9, CPS1, CRACR2B, CREB3, CREB3L1, CRIP2, CRIP3, CRLF1, CRLS1, CSF1, CSKMT, CSMD1, CTNNA2, CXADR, CXCL12, CYBA, CYC1, CYP3A43, CYP4B1, CYP4F12, CYP4V2, DAND5, DCDC1, DCDC2, DCN, DDX39A, DENND2A, DEPP1, DGKA, DGKK, DHRS1, DHRS7C, DISC1, DNAH11, DNAH2, DNAH3, DNAH9, DNAJB1, DNAJC28, DNASE1L1, DNM1, DOCK10, DOP1B, DPAGT1, DPF3, DPP6, DSCAM, DUOX1, DUSP1, DUSP22, DYNLT2, DYRK3, EBF2, EDARADD, EDNRB, EFEMP1, EFHC2, EGFLAM, EHD1, ELF3, EML1, EMP2, EMP3, ENKUR, ENO3, ENO4, ENPP2, ENTPD1, EPHA6, EPHB1, EPHB2, EPN3, EPOR, ETNPPL, ETS1, ETS2, EVA1A, EXD1, EXPH5, FAAH, FABP4, FADS2, FAM107A, FAM110D, FAM178B, FAM219B, FAM43A, FAM81A, FANCA, FBLN2, FBLN5, FBN3, FBXO17, FBXO47, FBXO6, FBXW8, FEM1A, FER1L6, FGF12, FGF7, FHL2, FHL3, FKBP7, FLOT1, FLOT2, FLT3, FMN2, FMO2, FN1, FN3K, FSD2, FUCA2, FUZ, FYB1, G0S2, GABBR2, GABRR1, GADL1, GALK1, GALNTL6, GAMT, GAS2, GDPD1, GFPT2, GGT5, GIPR, GLA, GLCE, GLT1D1, GMEB1, GML, GMNC, GNA14, GNAL, GNG11, GNG4, GP1BA, GPC5, GPD1, GPI, GPR17, GPR34, GPRC5B, GPT, GPT2, GPX3, GRB7, GRIK1, GRIK2, GRIN2D, GRIN3A, GRK5, GRM7, GRM8, GRXCR2, GSS, GSTM4, H1-0, H2BC21, H2BC5, HCFC1R1, HDAC11, HEATR5B, HEY2, HIGD1B, HILPDA, HINT2, HIVEP3, HMCN2, HMG20B, HMGN3, HMOX2, HNRNPA1L3, HOOK1, HRH2, HS3ST1, HSPB7, HTR4, HTRA3, ID3, IDH1, IDH2, IDH3B, IDO1, IER5L, IFI16, IFI35, IFITM2, IFITM3, IFNLR1, IFRD2, IFT25, IGFBP4, IGFBP6, IGSF3, IL13RA1, IL17RB, IL17RD, IL1RAPL2, IL20RA, IMP4, IMPA2, INHA, INPP5J, IQGAP2, IRF2, ISG15, ISOC1, ITGA3, ITGA8, ITGAL, ITPKB, ITPR3, ITPRID1, JCAD, JUNB, KANK3, KBTBD11, KCNE4, KCNH5, KCNIP3, KCNS3, KIF22, KIF4A, KIFC3, KLF6, KLKB1, KNG1, KNL1, KRTAP10-4, KSR2, LAMA1, LAMB3, LAMC3, LARP6, LBH, LDAF1, LDHA, LGI1, LIN28B, LINGO2, LMNA, LMNTD1, LMO1, LOC102724023, LONRF3, LOXL1, LOXL2, LPAR3, LPAR5, LPCAT4, LRATD1, LRP1, LRP4, LRRC14B, LRRN1, LRRTM4, LRSAM1, LRTM1, LSAMP, LTBP2, LZTFL1, MAGIX, MAL2, MAN1C1, MANEA, MAP2K1, MAP2K6, MAP3K14, MAP3K8, MAPKAPK3, MARCHF11, MARVELD2, MBOAT1, MCF2L, MCHR2, MCTP2, MED22, MEF2C, MEGF6, MEI1, MEI4, MEIOB, MEIS1, MEP1B, MFHAS1, MGP, MGST1, MID1IP1, MIF4GD, MKRN3, MLXIPL, MME, MOG, MRC2, MRPL14, MRPL28, MRPS6, MS4A13, MTA1, MTSS2, MVB12A, MYH13, MYL6, MYO1E, MYO3A, MYT1L, NAPRT, NAXE, NBPF1, NDC80, NDRG2, NDST3, NDUFB1, NDUFC1, NECTIN1, NEIL1, NETO2, NEURL1, NFE2L3, NFXL1, NIBAN2, NIPAL1, NIPSNAP3B, NKX2-5, NLRP7, NOCT, NOMO2, NPTX2, NR1H3, NRSN2, NRXN1, NTM, NTRK3, NUDT12, NUDT4, NUDT8, NUTM2G, NWD1, NXN, NXT1, OARD1, OCEL1, OGFOD2, OPCML, P2RY8, P3H4, PAIP2B, PAQR5, PARP9, PCDHB15, PCOLCE, PCYT1B, PDE1C, PDE4A, PDE6C, PDGFRB, PDIA5, PDPN, PECR, PES1, PEX10, PFKM, PFN1, PGAM2, PGM2L1, PHACTR3, PHETA1, PHKG1, PHTF2, PIEZO2, PIK3CD, PITPNC1, PITPNM2, PKM, PKNOX2, PLA2G2A, PLAC9, PLCD3, PLCH1, PLEKHA4, PLN, PLP2, PLPP4, PLTP, PLXNC1, PMP22, POFUT4, POGLUT3, POLD4, POLR2I, POSTN, PPARGC1B, PPIL1, PPP1R12B, PPP1R13L, PPP1R16A, PPP1R17, PPP1R1A, PPP1R1C, PPP1R3C, PRELID2, PRELP, PROB1, PROSER2, PRR11, PRTG, PRXL2C, PSME1, PSME2, PTDSS1, PTGIS, PTMA, PTMS, PTPRO, PTPRT, PTPRU, PYGM, PZP, RAB24, RAB26, RAB29, RAB3A, RABAC1, RABGGTA, RABIF, RACGAP1, RANBP1, RAPGEFL1, RAPH1, RASGRP2, RASSF3, RBFOX1, RBFOX3, RBM47, RBP7, RCAN1, RCAN3, RCC1, RCCD1, RD3L, REEP2, RERG, RGL3, RGMA, RHOF, RHOT1, RIMS1, RNASE1, RNF122, RNF125, RNF181, RNF212B, RNF220, RNF5, ROBO1, ROBO2, RP1, RPL12, RPL13A, RPL21, RPL27A, RPL34, RPLP2, RPS15A, RPS17, RPS18, RPS27, RPS28, RPS29, RSU1, RTL8A, RTL8C, RTN4RL1, RUNX1, RUSC1, RUVBL1, RXFP1, RYR3, S100A10, S100A11, S100A16, S100A4, S1PR3, SACK1A, SAMD10, SAMD3, SATB2, SATL1, SBK1, SCN1A, SCN8A, SCN9A, SCPEP1, SCRN2, SCUBE3, SDK1, SDR39U1, SDR42E2, SEC14L2, SEC14L5, SEC61B, SEL1L3, SELENBP1, SELENOK, SELENOM, SELENOS, SEMA3A, SEMA4B, SEMA4C, SEPTIN1, SEPTIN14, SEPTIN6, SERHL2, SERPINB1, SERPINB8, SERPINE1, SERPINF1, SERPING1, SERTAD3, SGCB, SGCZ, SGSM1, SH3BGRL3, SH3BP2, SH3KBP1, SH3RF2, SHANK2, SHARPIN, SHISA4, SHISA6, SHMT1, SHROOM2, SHTN1, SIGIRR, SIGMAR1, SKAP2, SKIDA1, SLC12A1, SLC12A7, SLC1A2, SLC24A3, SLC25A6, SLC26A8, SLC29A1, SLC33A2, SLC35B2, SLC35E4, SLC35F1, SLC35F2, SLC36A2, SLC38A4, SLC6A16, SLCO5A1, SLFNL1, SMAGP, SMC1B, SMCO1, SMIM10, SMIM35, SMIM5, SMTNL2, SMYD1, SNAPIN, SNRPD2, SNRPG, SNTG1, SNTG2, SOCS3, SPAG16, SPARC, SPATA24, SPC24, SPDYE1, SPDYE16, SPDYE2B, SPDYE5, SPDYE6, SPHKAP, SPTLC3, SREBF1, SSUH2, ST6GALNAC2, ST8SIA1, STAB2, STAG3, STAT3, STEAP1B, STEAP2, STEAP3, STEAP4, STRIP2, STX10, STXBP6, SUMF2, SVOPL, SWSAP1, SYNGR1, SYNM, SYP, SYT1, SYT17, TAGLN2, TAS1R1, TBX20, TCEA3, TCEAL1, TCEAL9, TCERG1L, TCF4, TDRD5, TEAD2, TECR, TESC, TESK2, TET1, TF, TGFA, THAP2, THAP8, TIAM1, TIMP1, TINAGL1, TIPE1, TKT, TLL2, TLN2, TM2D3, TM4SF1, TMA7, TMC1, TMC5, TMC7, TMED4, TMEM132B, TMEM132D, TMEM14A, TMEM150A, TMEM163, TMEM176A, TMEM217, TMEM219, TMEM220, TMEM258, TMEM38A, TMEM51, TMEM60, TMEM63B, TMEM65, TMEM69, TMUB1, TOB1, TOGARAM2, TOM1, TONSL, TOR4A, TPM2, TRABD, TRAPPC1, TRERF1, TRIM3, TRIM47, TRIM65, TRIQK, TRMT112, TRPC4, TRPM1, TRPM7, TRPT1, TSBP1, TSLP, TSPAN10, TSPEAR, TTLL1, TTYH2, UBASH3B, UBQLN2, UFM1, UNC13A, UQCR11, UROD, USP26, USP39, VAMP1, VAV1, VIPR2, VPS35, WASF1, WBP2NL, WDR62, WDR88, WFDC10B, WNT3, YWHAH, ZAN, ZFAND2B, ZFP36L2, ZNF165, ZNF230, ZNF260, ZNF565, ZNF784, ZPBP

Column: NIHMS1835045-supplement-Supp_table_8.xlsx-control_PKP2-Gene
Genes (405): ABCB9, ABCG1, ACER2, ACTG1, ADGRE5, ADRB1, AKAP9, AKR1A1, ALG3, ALKBH4, APOBEC2, AQP4, ARHGAP22, ARHGEF2, ARL4A, ARRB2, ASAP3, ATAD3A, ATG4D, ATP2B4, ATP5ME, B3GALT2, B4GALNT3, BCL3, BCORL1, BHLHE40, BHLHE41, BLVRB, BMP7, BOP1, BRIX1, BZW2, C2orf68, C4orf54, CA14, CADPS2, CALU, CAMK1D, CAPN1, CASQ1, CBL, CBX3, CBX6, CCDC106, CCDC69, CCDC85A, CCDC9B, CCL2, CD320, CD44, CD58, CD63, CDC37, CEP85L, CES2, CHCHD5, CHPF, CHRNB1, CIAO1, CKAP4, CKM, CNN2, CNPPD1, COL13A1, COL15A1, COL6A1, CORO6, CRACR2B, CREB3, CREB3L1, CRIP2, CWC25, CXADR, CXorf38, CYB5R3, DAB2IP, DDX39A, DISC1, DMAC2, DNAH3, DNASE1L1, DNM1, DOP1B, DRAP1, DUS3L, EFCAB5, EHD4, EIF2B4, EMC9, EML1, EMP3, ENDOV, ENO1, ENO3, EPHA2, EPOR, ETNPPL, ETS1, ETV6, FADS2, FAHD1, FAM171A1, FAM50A, FAM78A, FBXL15, FHL3, FKBP2, FLOT1, FLOT2, FLT3, FLYWCH2, FPGS, FPGT-TNNI3K, FUCA2, G0S2, G6PC3, GATA4, GEM, GGT7, GIPR, GLA, GLRA1, GPC4, GPD1, GRAMD1A, GRB7, GRIP1, GRIP2, GSS, GUCY1B1, H1-0, H2BC5, HAND2, HDAC11, HES1, HMG20B, HOOK2, HRH2, HS3ST1, HSPB7, IDH2, IFITM2, IFITM3, IFRD2, IGFBP7, IL13RA1, IL17RD, IMP4, INPP5J, ISG15, ISOC1, ITGA3, ITPKB, JUNB, KANK3, KBTBD11, KCNMA1, KCTD10, KEAP1, KIFC3, KLHDC8B, LAMA5, LDHA, LHFPL6, LITAF, LMNA, LMO1, LNPK, LONRF3, LOXL1, LPAR5, LPCAT4, LRATD1, LRCH4, LRP1, LRP4, LRRC8B, LSMEM2, MAGIX, MAN1C1, MAP3K11, MAP3K14, MAP3K19, MAP3K8, MAPKAPK3, MCRS1, MCTP2, MEIS1, MET, MID1IP1, MPPED2, MPV17L2, MRPL14, MTA1, MTSS2, MUS81, MVP, MYADM, MYL6, MYL9, MYO1E, MYO1H, MYO9B, MYOCD, NAPA, NAXE, NCF2, NDUFB9, NDUFS2, NELFE, NES, NETO2, NIBAN2, NKX2-5, NMRK2, NOTCH1, NRP1, NRSN2, OARD1, OPTN, ORMDL2, P3H4, PAQR5, PARP1, PDE4A, PDE4B, PDGFRB, PDIA5, PDLIM7, PDPN, PEX10, PFKFB3, PFKM, PGAM2, PGM1, PGM2L1, PHF1, PHF23, PHLDB3, PIAS3, PIDD1, PIP4K2C, PITPNC1, PITPNM2, PKM, PKP4, PLA2G2A, PLCG2, PLEKHG5, PLP2, PLPP7, POLR2I, PPARGC1B, PPM1H, PPP1R12B, PPP1R13L, PPP1R16A, PPP1R1A, PPP1R1C, PRICKLE3, PRKACA, PROB1, PSME2, PTGES2, PTGIS, PTMA, PTMS, PTPA, PYGM, QPCTL, RAB11FIP5, RAB26, RAB29, RAB3A, RABGGTA, RABIF, RAPGEFL1, RARA, RARG, RASGRP2, RASSF3, RCAN3, RELB, REXO4, RGMA, RHBDF2, RHOF, RNF125, RNF5, ROBO1, RPL13A, RPL21, RPL27A, RPLP2, RPS18, RPS27, RPS29, RPS6KA3, RPS6KB2, RPS8, RSU1, RTL8C, RTN4RL1, RUNDC1, RUSC1, RUVBL1, RWDD1, S100A16, S1PR3, SAMD10, SBK1, SCAMP3, SCART1, SEC61A1, SEC61B, SEL1L3, SELENOM, SELENOS, SEMA4C, SEPTIN1, SF3A2, SFI1, SGCB, SHARPIN, SHISA4, SIGIRR, SIRT6, SLC12A7, SLC1A2, SLC25A25, SLC27A6, SLC33A2, SLC35B2, SLC36A2, SLC44A3, SLC4A2, SLC51A, SLC52A2, SLC8B1, SMC2, SMTNL2, SMYD1, SNRPD2, SNU13, SOCS3, SPACA6, SPAG7, SPDYE5, SPHKAP, SPRYD3, SREBF1, SRF, SRSF10, SSUH2, STAG3, STEAP3, STK40, STX10, STX4, SUMF2, SURF6, SWSAP1, SYP, TAS1R1, TBX20, TCEAL9, TEAD2, TEX2, THAP8, TICAM1, TIGAR, TIMP1, TLL2, TM4SF1, TMEM134, TMEM38A, TMEM51, TMEM63B, TMEM87B, TMUB1, TOM1, TPM2, TPM4, TRIM3, TRIP10, TRPC4, TTLL1, TTYH2, TUBG1, UNC5B, UPF2, UQCR11, URM1, USP26, USP39, VASP, VPS35, WDFY2, WDR62, YWHAZ, ZFAND2B, ZMPSTE24, ZNF565, ZNF688, ZNRF1

Column: NIHMS1835045-supplement-Supp_table_8.xlsx-control_PVneg-Gene
Genes (57): ADAM11, ADAMTS15, ANKFN1, BAG6, C6orf136, CA14, CCDC174, CCL2, CDC37, CHDH, CLASRP, CNN2, COL6A1, COL6A2, CORO6, CREB3L1, CWC25, DUS3L, FAM50A, FBLIM1, GALNTL6, HIVEP3, HMOX2, IDH2, IGFBP7, LPCAT4, LRP1, MAN2A2, MTA1, MYH6, MYL6, OPLAH, PAQR5, PDE4A, PDGFRB, PFKM, PHACTR3, PKNOX2, POLM, PPP1R1A, RHOT2, RSU1, SBK1, SDK1, SGF29, SLC29A1, SLC4A3, SPAG7, STAG3, TEAD2, TLL2, TMEM38A, TNNT2, TPM2, TRPC4, TSPEAR, ULK3

Column: NIHMS1835045-supplement-Supp_table_8.xlsx-control_RBM20-Gene
Genes (189): ACMSD, ACP2, ACSBG2, ADAMTS20, ADH1B, ADRB1, AGBL2, ALG1L2, ALG3, ALPK1, AP1S2, AQP4, ART1, ATP2C2, BDNF, BHLHE40, BMP7, C1RL, C2orf68, C3, C4orf54, CA14, CCDC190, CCL2, CCN1, CDH18, CDH4, CEP85L, CFAP92, CFTR, CHDH, CHL1, CNPPD1, CNPY4, CNTN2, COL15A1, COL25A1, COL5A3, COL6A3, COPG2, CPS1, CTNNA2, DAO, DBR1, DCC, DDX39A, DENND2A, DGKB, DHRS7C, DNASE1L1, DNM1, EGFLAM, EMC3, ENO4, ETS1, EVA1A, EXD1, FBN3, FBXO17, FER1L6, FLOT2, FOSL1, FRMD4A, G0S2, GALNTL6, GAREM1, GMEB1, GNAI3, GPC5, GPC6, GRB7, GRIN3A, GRXCR2, GSS, GTF2IRD2B, HIGD1B, HS3ST1, HUNK, IDH2, IDO1, IKBIP, IL1RAPL2, ITGA3, KANK4, KCNMA1, KIF4A, KLF6, KRTAP10-4, LMNTD1, LOC102724023, LRATD1, LRP1, LSMEM2, MAL2, MANEA, MAP2K1, MAP2K6, MAP3K8, MARCHF11, MEI1, MEI4, METTL5, MGST1, MID1IP1, MTTP, MTUS2, MVB12A, MYH13, MYH3, MYO1D, MYO1E, NAXE, NEK8, NETO2, NFE2L3, NGF, NIPAL1, NRP1, OPCML, ORMDL2, PAWR, PCDHB15, PCOLCE, PDE4A, PDGFRB, PHACTR3, PLA2G2A, PLEKHG2, PLIN3, PLN, POLA2, POLM, PPP1R1C, PROB1, PROSER2, PTMA, PYGM, RABGGTA, RACGAP1, RALYL, RAPGEFL1, RASSF1, RGMA, RMI1, RNF220, RNF5, ROBO1, RPLP0, RSU1, RTKN, S100A10, SACK1A, SCN8A, SEC14L5, SEL1L3, SERPINB8, SERPINE1, SESN2, SF3A2, SHARPIN, SKAP1, SLIT2, SMC1B, SMIM35, SNRPG, SPTBN2, STEAP2, STPG2, STXBP6, SULT2B1, SYP, TLL2, TMEM163, TMEM220, TOX, TRIM3, TRPC4, TSBP1, TSPEAR, UBASH3B, UGDH, USP26, USP39, WDR62, ZBTB43, ZFP82, ZMAT4, ZNF425, ZNF565

Column: NIHMS1835045-supplement-Supp_table_8.xlsx-control_TTN-Gene
Genes (683): A2M, ABCA6, ABCA7, ABCB9, ACADVL, ACER2, ACSBG2, ACTB, ACTG1, ACVR1C, ADAM11, ADAM12, ADAMTS20, ADCY1, ADCY3, ADGRE5, ADH1B, ADIRF, ADORA2B, ADRB1, ADRM1, AFAP1, AK9, AKAP12, AKAP9, AKR1A1, AKR1B1, ALKBH6, ALS2CL, ANAPC15, ANAPC2, ANXA1, AP1S2, APBB1, APOBEC2, APOD, APOE, ARAF, ARF5, ARF6, ARHGDIA, ARHGEF3, ARID3A, ARPC1B, ARRB2, ASAP3, ASB10, ASIC3, ATAD3A, ATP13A1, ATP2C2, ATP5ME, ATP6V0A4, ATP6V1C2, AUP1, B2M, B3GALT2, B3GAT2, B4GALNT2, B4GALT3, BANK1, BCAM, BCKDK, BCL11A, BCL6, BHLHE40, BLVRB, BMP1, BMP7, BSG, BZW2, C14orf119, C17orf78, C1R, C2orf68, C3, C4orf54, CA14, CACNB2, CATSPERB, CAVIN3, CBX6, CC2D1A, CCDC106, CCDC179, CCDC9B, CCL2, CD320, CD44, CD63, CDCA2, CDH4, CDHR2, CDIN1, CDK5RAP3, CELF5, CENPT, CEP85L, CERS4, CES2, CFAP100, CFAP92, CFD, CFL1, CFTR, CHCHD5, CHDH, CHPF, CIAO2B, CITED2, CKM, CLEC2D, CLIC1, CLIC2, CLNK, CNN1, CNPPD1, CNPY4, CNTLN, CNTN6, CNTNAP3, CNTNAP5, COASY, COCH, COL15A1, COL1A1, COL25A1, COL5A3, COL6A1, COL6A2, COL6A3, CORIN, CORO6, COXFA4L2, CPS1, CPTP, CRACR2B, CREB3, CREB3L1, CRELD2, CRIP2, CSMD1, CUBN, CWC25, CXADR, CXCL12, CXXC1, CYBA, CYC1, DAZAP2, DCC, DCDC1, DCDC2, DCN, DDX39A, DEPP1, DGKA, DGKI, DHPS, DHRS1, DIRAS1, DNAH11, DNAH2, DNAH3, DNAJB1, DNASE1L1, DNM1, DPAGT1, DPP6, DRAP1, DSCAM, DUS3L, DUSP1, DUSP2, DUSP22, DUSP3, DXO, EDA, EDARADD, EDF1, EDNRB, EEF2K, EFHC2, EIF1AX, EIF2B4, EIF4A1, EIF5A, ELF3, EML1, EMP3, ENKUR, ENO1, ENO3, ENO4, EOLA2, EPHA6, EPHB1, EPHB2, EPHX1, EPOR, ETNPPL, ETS2, EVA1A, EXD1, EXPH5, FAAH, FABP4, FAM171A1, FAM219B, FAM43A, FAM50A, FASTK, FBLN2, FBXO44, FBXO6, FBXW8, FER1L6, FHL2, FHL3, FLOT1, FLT3, FMNL2, FMO2, FN1, FOS, FOSL1, FSHR, G0S2, GABBR2, GABRR1, GALNTL6, GAS2, GBX1, GEM, GFPT2, GFUS, GGT5, GIMAP8, GLA, GLIS3, GMEB1, GNG11, GNL1, GPAA1, GPI, GPT, GPT2, GPX3, GRAMD1A, GRB7, GRIK1, GRIN2D, GRK5, GRXCR2, GSS, GSTM4, H1-0, H1-2, H2BC21, H2BC5, H4C5, HCFC1R1, HDAC10, HEY2, HGSNAT, HID1, HIGD1B, HLA-C, HMG20B, HNRNPA1, HNRNPA1L3, HRH1, HRH2, HSDL1, HSPA1A, HSPA1B, HSPB1, HSPB7, HTRA3, HUNK, IDH2, IDH3B, IDO1, IFI27, IFITM2, IFITM3, IFRD2, IFT25, IGFBP4, IGSF8, IL17RB, IL17RD, IL1RAPL2, IMP4, INO80D, INPP5J, ISG15, ISOC1, ITGA3, ITGB6, ITPKB, JUNB, KANK3, KAT5, KAZN, KBTBD11, KCNE1, KCNH3, KCNH5, KIFC2, KLF6, KLHDC8B, KLHL1, KNG1, KPNA2, KRTAP10-4, KSR2, LAMA5, LDHA, LDLRAD3, LINGO2, LITAF, LMAN2, LMCD1, LMF2, LMNA, LMO1, LMTK3, LOC102724023, LOXL2, LPCAT4, LRATD1, LRCH4, LRP1, LRRC10, LRRC14B, LRRC17, LRRC66, LRRTM4, LSAMP, MAGIX, MAN1C1, MANEA, MAP2K1, MAP2K6, MAP3K14, MAP3K8, MAPKAPK3, MARCHF11, MCTP2, MED22, MEIS1, MGP, MGST1, MID1IP1, MIEN1, MLXIPL, MME, MMP15, MRPL14, MRPL28, MRPL55, MS4A13, MSANTD1, MSRB1, MTA1, MTCH1, MTHFD1L, MTSS2, MVB12A, MVP, MYADM, MYH13, MYL3, MYL6, MYO1E, NALF1, NDRG2, NDUFA1, NEIL1, NEK8, NELFE, NETO2, NFE2L3, NFKB2, NGF, NHERF2, NIPAL1, NIPSNAP3B, NKAIN2, NKX2-5, NOMO2, NOP53, NR4A1, NR4A3, NRSN2, NRXN1, NRXN3, NTM, NUDT4, OCEL1, OGFOD2, OPCML, ORMDL2, P3H4, PAQR5, PARP9, PCDH11X, PCDHB15, PCOLCE, PDE4A, PDE4D, PDGFRB, PDK1, PDPN, PES1, PFDN5, PFDN6, PFKM, PFN1, PGM2L1, PHETA1, PHF23, PHPT1, PIAS3, PIDD1, PITPNC1, PITPNM1, PITPNM2, PKM, PKNOX2, PLA2G2A, PLAC9, PLCH1, PLEKHA4, PLEKHG2, PLN, PLP2, PLTP, PMP22, PNRC1, POFUT4, POLA2, POLD2, POLR2I, POLR2J, POR, POU6F1, PPARGC1B, PPP1R16A, PPP1R1A, PPP1R1C, PPP1R3C, PQBP1, PRDX4, PRR11, PRR14, PSMA7, PSMC3, PSME1, PSME2, PTCH2, PTGIS, PTMA, PTMS, PTP4A3, PYGM, PYGO1, QPCTL, QRFPR, RAB26, RAB9A, RABAC1, RABGGTA, RAPGEFL1, RASGRP2, RASSF3, RBFOX1, RBP7, RCC1, REEP2, RELB, RERG, RHOD, RHOT2, RMI2, RNASE1, RNF122, RNF167, RNF181, RNF187, ROBO1, ROBO2, RP1, RPH3A, RPL13A, RPL21, RPL27A, RPL34, RPLP0, RPLP2, RPS14, RPS15A, RPS17, RPS18, RPS20, RPS25, RPS27, RPS29, RSU1, RTL8A, RTL8C, RTN4RL1, RUNX1, RUSC1, RUVBL1, S100A10, S100A11, S100A16, S100A4, S1PR3, SACK1A, SAMD10, SAMD14, SAMSN1, SATL1, SBK1, SCART1, SCN1A, SCRN2, SEC14L5, SEC61A1, SEC61B, SEL1L3, SELENBP1, SELENOK, SELENOM, SELENOS, SEMA3A, SEMA4C, SEMA5A, SERF2, SERPINB8, SERPINE1, SERPINF1, SERPING1, SF3A2, SGCB, SGIP1, SH3BGRL3, SHCBP1, SHISA4, SHROOM2, SIGIRR, SIRT6, SLC12A1, SLC12A7, SLC1A2, SLC1A4, SLC24A3, SLC25A39, SLC25A6, SLC26A6, SLC29A1, SLC2A4, SLC33A2, SLC35B2, SLC35E4, SLC35F1, SLC36A2, SLC4A2, SLFNL1, SMIM35, SMPD1, SMTN, SMTNL2, SMYD1, SMYD4, SNRPD2, SNRPG, SOCS3, SPAG16, SPC24, SPDYE1, SPDYE2, SPDYE2B, SPDYE5, SPG7, SPHKAP, SPOCK2, SPOCK3, SRRM3, SSR4, ST8SIA1, STAB2, STAT3, STEAP2, STEAP3, STEAP4, STPG2, STRIP2, STX10, STXBP6, SWSAP1, SYNM, SYT1, TAC4, TAGLN2, TAS1R1, TBL3, TBX20, TCEA3, TCEAL1, TCEAL9, TEAD2, TENM4, TESC, TFAP2E, THAP8, TIMM44, TIMP1, TLL1, TLL2, TM4SF1, TMA7, TMED1, TMED9, TMEM106C, TMEM147, TMEM150A, TMEM163, TMEM176A, TMEM217, TMEM258, TMEM51, TMEM63B, TMEM65, TMSB10, TMSB4X, TMTC2, TMUB1, TNFRSF11B, TNFRSF1A, TNNI3K, TNNT2, TOB1, TOGARAM2, TOM1, TOP1MT, TOR4A, TPGS1, TPM2, TPTE2, TRABD, TRAPPC1, TRIM3, TRIM47, TRIQK, TRMT112, TRPC4, TRPM1, TTYH2, TUBB, UBASH3B, ULK3, UQCR11, UROD, USP26, USP39, VPS35, WASF1, WDR45, WFDC10B, WNT3, WWC1, YWHAH, YWHAZ, ZBTB45, ZFAND2B, ZFP36L1, ZNF260, ZNF668, ZNF804B

Column: NIHMS1835045-supplement-Supp_table_45_21.xlsx-PKP2_control-Gene
Genes (5): FKBP5, HDAC9, TSC22D3, VNN1, ZBTB16

Column: NIHMS1835045-supplement-Supp_table_44_19.xlsx-LMNA_control-Gene
Genes (44): ALDH1A1, ALOX15B, ATP6V0D2, CALCR, CAVIN2, CELF2, CHPT1, CLEC4E, CPM, CSGALNACT1, DEPTOR, EGR1, EID1, FBXL4, FGL2, FKBP5, FOSB, GAB1, GABRB2, H4C16, HERPUD1, INSR, IQCN, MAGI2, MAN1A1, MS4A4E, MYL2, NHSL1, NPPA, PDE3B, PDK4, PHF10, PKP2, PPM1K, PRKCH, PSMA1, RPS6KA2, SRGAP1, ST6GALNAC3, TAMALIN, TRHDE, TSHR, ZBTB16, ZFAND5

Column: NIHMS1835045-supplement-Supp_table_44_19.xlsx-PKP2_control-Gene
Genes (88): A2M, AFF3, ALDH1A1, ALOX15B, ANKRD33B, ARL17B, ARRDC2, AXL, C5, CCND3, CELF2, CHKA, CLEC4E, CPM, CPNE4, CSGALNACT1, DEPTOR, DIP2B, DIP2C, DPP6, ELMO1, EVI2B, FAM117B, FGL2, FKBP5, FMN1, FOXN3, GAB1, GALNT2, GALNTL6, HERPUD1, INSR, INTS10, IRAK3, KCNMA1, KLF7, LDLRAD4, LHFPL6, MAN1A1, MAN2A1, MCOLN3, MED13L, MPPED2, MRC1, MS4A4A, MS4A4E, MS4A6A, MT2A, NAV2, NBPF26, NCOA4, NHSL1, OGFRL1, PDE3B, PDE4D, PDGFC, PDK4, PKP2, PPFIBP2, PRKAR2B, PRKCH, PSTPIP2, RCAN1, RGS1, RNF144B, RPS6KA2, RSAD2, RUNX3, SIRT5, SLC1A3, SLC22A23, SMAP2, SRGAP1, SRGAP2, SRGAP2B, SYNE3, TAMALIN, TBXAS1, TFCP2L1, TNFRSF21, TPD52, TSC22D3, TXNIP, USP24, WASHC2A, ZBTB16, ZFAND5, ZSCAN18

Column: NIHMS1835045-supplement-Supp_table_44_19.xlsx-PVneg_control-Gene
Genes (19): APOE, CCL18, CCL8, EGR1, EPSTI1, FOS, GALNTL6, GBP1, GTF2IRD1, H2AC6, H2BC5, HS3ST2, IFI44L, MX1, OAS2, PDE4B, RSAD2, TDO2, XAF1

Column: NIHMS1835045-supplement-Supp_table_44_19.xlsx-RBM20_control-Gene
Genes (20): ADCY1, ARL17B, CSGALNACT1, FKBP5, GARNL3, HERPUD1, KCNMA1, MEGF9, MS4A6A, NHSL1, PANK1, PDE3B, PDK4, PKP2, SMAP2, SRGAP1, TCF7L1, TXNIP, WASHC2A, ZBTB16

Column: NIHMS1835045-supplement-Supp_table_44_19.xlsx-TTN_control-Gene
Genes (66): ABCA6, ABTB3, ALOX15B, ARL17B, C5, CA1, CELF2, CHIT1, CHPT1, CLEC4E, CPM, CSGALNACT1, DLGAP2, ELMO1, FAM117B, FKBP5, FMN1, FOXO3, GABRB2, GALNT2, GARNL3, GRB10, IFT46, IGF1R, INSR, KCNE1, KCNMA1, KIF13B, LHFPL6, MB, MEGF9, MS4A4E, MS4A6A, MYL2, NHSL1, NPAS3, NPPA, PDE3B, PDE4D, PDGFC, PDK4, PER3, PKP2, PRKAR2B, PRKCH, PSTPIP2, RCSD1, RNF113A, SIRT5, SLC22A23, SMAP2, SPINDOC, SRGAP1, SRGAP2B, ST6GALNAC3, TCAP, TFCP2L1, TMC7, TSC22D3, TSPAN5, TXNIP, WASHC2A, WDR31, ZBTB16, ZDHHC14, ZFAND5

Column: NIHMS1835045-supplement-Supp_table_45_7.xlsx-control_LMNA-Gene
Genes (19): CBFA2T3, CD300E, CR1, CTSL, EPB41L3, FCN1, IGF1, ITGAX, KIFC3, LRP1, LRP4, NFKB2, RNF150, SLC16A10, STAT4, TGFBI, TNC, TNFSF13B, VCAN

Column: NIHMS1835045-supplement-Supp_table_45_7.xlsx-control_PKP2-Gene
Genes (32): ABCG1, CBFA2T3, CD300E, COL6A3, CTSL, DAB2, DMXL2, DYSF, EPB41L3, FAM20A, FAT2, FCN1, FN1, GPC6, HBEGF, HIVEP3, KIFC3, LGMN, LRP1, NEURL2, PARM1, PLAU, PRICKLE1, RHOU, RNF150, SDC3, SLC16A10, SLC25A19, SLC2A5, TGFBI, TNC, TPRG1

Column: NIHMS1835045-supplement-Supp_table_45_7.xlsx-control_RBM20-Gene
Genes (11): CD300E, COL3A1, CXCL2, DPYSL3, ENPP2, FCN1, HBEGF, PLAU, PRICKLE1, TNC, TPRG1

Column: NIHMS1835045-supplement-Supp_table_45_7.xlsx-control_TTN-Gene
Genes (35): ADGRE2, CD300E, CEMIP2, CR1, CREM, CTSL, CXCL2, EEPD1, FCN1, FN1, FPR3, GPC6, HBEGF, HIF1A, KIFC3, LGMN, LILRA6, MB21D2, MSR1, NAMPT, PLAU, PLAUR, PPARD, RAPGEF1, RHOU, SH3RF3, SIPA1L1, SLC16A10, SLC2A3, SLC9A9, STAT4, TGFBI, THBS1, TNC, TYMP

Column: NIHMS1835045-supplement-Supp_table_26.xlsx-control_LMNA-Gene
Genes (177): ADA, ADAMTS6, ADAMTS9, ADCYAP1R1, ADH1B, AHR, ALKBH2, ANGPT2, ANKRD2, AQP7, ARF5, ARHGAP29, ART3, BAHCC1, BCL3, BICDL1, BMP5, BMX, C1R, C3, CAPN1, CAVIN2, CCL2, CD44, CDON, CFD, CIAO1, CMTM8, CNTN5, COL1A1, COL1A2, COL27A1, COL3A1, COL6A2, CSF1R, CSKMT, CTSC, DBNL, DDIT3, DDX39A, DRC3, DTX3, DUS2, EDA, EDNRA, EFCAB5, ENPP1, ENTPD2, EPHA2, EPHB6, EPS8L1, FAM110B, FAM43A, FBXO40, FGF10, FGF12, FLOT1, FSD2, G0S2, GABBR2, GATM, GGT5, GPER1, GRIN3A, GRXCR2, GSTK1, GUCY1A1, HGF, HIC1, HMBS, HNRNPAB, IER5L, IGFBP5, IL34, IMP4, IMPA2, ISYNA1, ITPKB, ITPRID1, KANK3, KAZN, KCNJ8, KCNQ1, KIFC3, LDHA, LGALS2, LRP4, MAP3K8, MAPT, MCC, MCM10, MCRS1, MEF2C, MEST, MGLL, MID1IP1, MOV10, MPPED2, MPZ, MRPL32, MRPS11, MSC, MT-ATP6, MT-ND3, MTCH1, MYH15, MYH6, NAV1, NGF, NID2, NKAPL, NOTCH3, NPY1R, NQO1, NR2F2, NUAK1, NUDT12, OLFM2, ORAI2, OSMR, PACSIN3, PCOLCE, PDE1A, PDE7B, PDGFRB, PIP4K2C, PLA2G2A, PLAC9, PLCXD3, PLEKHG3, PNKP, PNRC1, PPP1R18, PTGES2, PTGIR, PTMA, PTP4A3, RAB3D, RELB, REM1, RHOJ, RPS29, S100A4, SATL1, SCO1, SEC24D, SGMS2, SH2D3C, SLC1A2, SLC6A9, SLC7A5, SNCG, SON, SPHKAP, SPRY1, SREBF1, SRPX2, SSTR2, ST3GAL5, ST8SIA1, STAC, STARD8, STX16, STXBP6, SYPL2, TBX3, TECRL, TEX14, TGFBI, TM4SF1, TMEM214, TMEM87B, TNFAIP6, TNFRSF12A, TTC7A, ZNF22, ZNF521
